Gene lists read by software from the paper's tables and supplementary files (Rummagene). Names were converted to human gene symbols, whatever the organism studied; row order is not kept.

Genes (770): AAAS, ABHD11, ABHD12, ABHD3, ACAA2, ACAD9, ACAP3, ACD, ACOT7, ACYP1, ADAMTS3, ADCK2, AGPAT2, AGPS, AHI1, AIF1L, AKR1B1, AKR7A2, ALDH16A1, ALDH4A1, ALDH7A1, ALG9, AMT, ANAPC11, ANKRD2, ANKRD36B, ANXA5, AP1M1, AP2A1, AP3B1, AP5B1, APEX2, APOBEC3B, APOO, ARF6, ARG2, ARHGAP35, ARHGEF16, ARL13B, ARL3, ARL6IP6, ARPP19, ASF1B, ASL, ASMTL, ASRGL1, ATAD2, ATAD5, ATL3, ATP6V0E2, AUNIP, B3GLCT, BACE1, BAHD1, BANF1, BARD1, BCAT2, BCL2L12, BCL7C, BLM, BLOC1S1, BRCA1, BRCA2, BRD2, BRI3BP, BRIP1, BTBD6, BTG3, BUD13, BUD31, C12orf43, C1orf159, C1orf35, C22orf39, C2CD3, C3orf80, C4orf46, C5, C5orf34, C9orf40, CABLES2, CAMK2B, CAMTA1, CAND2, CAPG, CARHSP1, CASP1, CASP8AP2, CBX5, CBY3, CCDC138, CCDC14, CCDC15, CCDC167, CCDC34, CCHCR1, CCL28, CCND3, CCNE1, CCNE2, CCP110, CCSAP, CDC25A, CDC45, CDC6, CDC7, CDCA4, CDCA5, CDCA7L, CDK11A, CDK11B, CDK2, CDK5RAP3, CDKN2AIP, CDT1, CENPB, CENPH, CENPK, CENPM, CENPN, CENPO, CENPP, CENPQ, CENPS, CENPU, CENPW, CEP128, CEP15, CEP152, CEP57, CEP57L1, CEP72, CEP78, CEP85, CFAP20, CGAS, CHAF1A, CHAF1B, CHAMP1, CHD5, CHEK1, CHEK2, CHPT1, CHRAC1, CHRNA5, CHST14, CHTF18, CIB2, CKB, CKS1B, CLGN, CLSPN, CLTCL1, CMC4, CMPK2, CNKSR2, CNOT9, CNP, COA1, COIL, COL2A1, COMMD4, COMTD1, COPS7B, COX8A, CPAP, CPNE7, CPSF7, CPXM1, CRABP1, CRIP1, CSE1L, CTDSPL2, CTNNAL1, CTSG, CXCR4, CYB561A3, DBF4B, DCAKD, DCK, DCLRE1B, DCPH1, DDB2, DDIAS, DDT, DDX11, DDX39A, DEK, DERL3, DGAT2, DGCR6L, DGCR8, DHFR, DHRS13, DHRS4L2, DHTKD1, DIAPH3, DLK1, DMC1, DNA2, DNAJC9, DNM1L, DNMT1, DNMT3B, DOCK3, DONSON, DPM1, DPYSL4, DPYSL5, DRC8, DSCC1, DSN1, DTL, DTYMK, DUT, DYNC2I2, DYNLT2B, DZIP1, E2F1, ECI1, EDRF1, EED, EID3, EIF2AK2, EIF4EBP2, ELAPOR2, ELOVL6, EMC8, EME1, ENHO, ERCC6L, ERGIC2, ERICH5, ESCO2, EVA1C, EXO1, EXOSC9, EZH2, F5, FAF1, FAM111A, FAM111B, FAM161A, FANCA, FANCB, FANCD2, FANCG, FANCI, FANCM, FBLN1, FBXO15, FBXO27, FEN1, FIGNL1, FIRRM, FKBP5, FN3KRP, FOXB1, FUZ, GALE, GASK1A, GEMIN6, GET1, GFER, GGH, GGNBP2, GINS1, GINS2, GINS3, GINS4, GK, GLA, GLO1, GLRB, GMNN, GNL1, GPAA1, GPM6B, GPR137C, GPRASP2, GSDMD, GSTM3, GTPBP3, GUSB, H2AZ1, HACL2, HADH, HASPIN, HAT1, HAUS1, HAUS2, HAUS4, HAUS5, HAUS6, HAUS8, HDGFL3, HELLS, HENMT1, HESX1, HILPDA, HINT2, HIRIP3, HLTF, HMGB1, HMGN1, HMGN2, HMGN5, HMGXB4, HNRNPA0, HNRNPA3, HOOK1, HPF1, HPS5, HRAS, HROB, HS2ST1, HYI, IDH2, IFI27L1, IFT25, IGHMBP2, IGSF9, IL17RE, IL4R, IMMP1L, INAFM1, INCA1, ING2, INSYN2A, INTS7, IPO9, ISG20L2, ITGA2B, ITGB1BP1, ITGB3BP, ITM2A, ITPR3, ITPRIPL1, JADE1, JPT2, KANK2, KBTBD4, KCNMB2, KCNT2, KCTD21, KCTD5, KHDC4, KHDRBS3, KIF24, KIFBP, KISS1R, KLHDC3, KLHL23, KMT5C, KNTC1, L2HGDH, LAMC3, LAMP5, LCN12, LIG1, LILRB1, LIMK2, LIN52, LKAAEAR1, LMCD1, LMNB1, LRR1, LRRC45, LRRC57, LRRCC1, LSM3, LSM4, LUC7L2, MAD2L1, MAD2L2, MAP2K1, MAP3K20, MAP4K1, MAP7D2, MAPK9, MASTL, MBD3, MBOAT1, MCM10, MCM2, MCM4, MCM5, MCM7, MCM8, MCMBP, MCUB, MED4, MELTF, MFGE8, MGME1, MICA, MICALL2, MIS12, MIS18A, MLH1, MMS22L, MND1, MNS1, MOV10, MPC1, MPDU1, MPHOSPH8, MPHOSPH9, MPP2, MRE11, MRPL51, MSH2, MSH5, MT2A, MTBP, MTHFD1, MTHFD2, MYBL2, MYCBP, MYO1B, MYO3A, MZT2A, NAP1L4, NAP1L5, NASP, NCAPD3, NCAPH2, NCBP1, NCF2, NCR3LG1, NDUFV1, NEMP1, NEMP2, NFATC2IP, NFE2L3, NIBAN1, NIF3L1, NINJ1, NKG7, NRGN, NRM, NRSN2, NSD2, NSMCE4A, NUDT15, NUDT21, NUDT8, NUDT9, NUP160, NUP37, NUP43, NUP50, NUP58, NUP62, NUP62CL, NUP85, OAS3, OGG1, ORC1, ORC3, ORC6, OSBPL1A, OTULINL, OXCT1, PAAF1, PAK1, PALB2, PANK1, PANK2, PARP2, PASK, PBRM1, PCLAF, PCNA, PDE5A, PDRG1, PDSS1, PDXK, PEA15, PHF19, PHGDH, PHYHD1, PIDD1, PIN1, PIP4P1, PITHD1, PKM, PKMYT1, PLA2G3, PLAUR, PLEKHG6, PM20D2, PMM1, PMS1, PNKP, PNMA8A, POC1A, POFUT1, POGLUT3, POLA1, POLA2, POLD1, POLD3, POLE2, POLE3, POLG, POLQ, POLR2J, POP7, POPDC3, PPIH, PPP1R13L, PPP1R3E, PPP2R3B, PRIM1, PRIM2, PRIMPOL, PRKCD, PRKDC, PRPF4, PRSS2, PRSS53, PRTFDC1, PRXL2A, PSIP1, PSMC3, PSMC3IP, PTGES3L, PUSL1, PXMP2, RAB26, RABL6, RAD18, RAD51, RAD51AP1, RAD51C, RAD54B, RAD54L, RAD9A, RALY, RAP1A, RASGRF1, RBBP4, RBBP7, RBL1, RBM10, RBP4, RBX1, RCC1, RCCD1, RDX, REC8, RECQL, RECQL4, REV1, REXO5, RFC1, RFC2, RFC3, RFC4, RFC5, RFWD3, RHEB, RIBC2, RIF1, RMI1, RMI2, RNASEH2A, RNASEH2B, RNF227, RNGTT, RPA1, RPA2, RPA3, RPGRIP1L, RPL39L, RPP30, RRAGD, RRM1, RRM2, RTEL1, RTF1, RUSC1, SAC3D1, SAE1, SAMD4A, SANBR, SASS6, SAXO6, SCD5, SEPHS1, SEPTIN8, SERPINB8, SFXN2, SH3GLB2, SH3RF3, SHMT1, SIRPB1, SIVA1, SKP2, SLC15A2, SLC20A1, SLC25A1, SLC25A10, SLC2A8, SLF1, SLFN13, SMARCA4, SMARCA5, SMARCB1, SMC1A, SMC2, SMC3, SMC4, SMC6, SMPD4, SMS, SMYD4, SNRNP25, SNRPA1, SPATA33, SPDYA, SPIDR, SPINDOC, SPPL2B, SRP9, SRPK2, SRRM1, SRSF10, ST6GALNAC2, STAG3, STAT1, STIL, STK24, STK32B, STK39, STMN1, STOX1, STT3A, STXBP5L, SUPT16H, SUV39H1, SVIP, SYCE2, SYNC, SYNE2, TAF11, TAF15, TBC1D31, TBCD, TCEAL2, TCF19, TDG, TECR, TEDC1, TEDC2, TELO2, TEX30, TG, TGFA, TGS1, THOP1, TIFA, TIMELESS, TIMM23B, TIPIN, TK1, TKTL1, TLCD3A, TM9SF1, TMED8, TMEFF1, TMEM106C, TMEM107, TMEM237, TMEM238, TMEM54, TMEM97, TMPO, TMSB15A, TMSB15B, TMTC2, TMX1, TNFRSF8, TOE1, TONSL, TOP3A, TOPBP1, TOR3A, TP53I13, TPD52, TPGS2, TPM2, TPRN, TRAF2, TRAF3, TRAIP, TRIM37, TRIP13, TRNAU1AP, TSHZ3, TSPAN2, TTF2, TUBA1B, TUBA4A, TUBB, TUBG1, TUBGCP3, TUSC1, TYMS, UBAC1, UBE2T, UBR7, UBXN11, UCP2, UFD1, UHRF1, UNG, UQCC4, USP1, USP12, USP14, USP37, USP39, UTP11, VASH2, VEPH1, VKORC1L1, VOPP1, VRK1, VRK2, WBP11, WDHD1, WDR54, WDR76, WDR90, WEE1, WRAP53, WRN, WWOX, XRCC2, XRCC3, XRCC5, YEATS4, YWHAH, ZBTB25, ZDHHC12, ZDHHC15, ZDHHC6, ZGRF1, ZNF143, ZNF205, ZNF215, ZNF257, ZNF367, ZNF483, ZNF492, ZNF519, ZNF620, ZNF682, ZNF695, ZNF714, ZNF724, ZNF726, ZNF732, ZNF90, ZNF93, ZNRF2, ZWILCH, ZWINT
Column: NIHMS2120075-supplement-8.xlsx-module2-gene_short_name

Genes (635): AARS1, AASDHPPT, ABI3, ACAT1, ACOX2, ACTR1A, ADAT2, ADGRL1, ADIPOR1, ADM, ADRM1, AFG2A, AFG3L2, AGBL5, AGGF1, ALDH2, AMFR, ANKHD1, ANKRD27, ANKRD36, ANKRD36C, ANKRD42, ANXA1, AP1AR, AP2S1, AP3D1, AP3M2, APH1A, API5, AR, ARHGAP11B, ARID2, ARL4D, ARMC1, ARMCX2, ASH2L, ASPH, ASXL1, ATF6, ATG13, ATP2A2, ATXN2L, B3GALT4, B4GALT6, BACE2, BAIAP2, BAZ1B, BBOF1, BCLAF1, BEND6, BICD1, BIRC6, BRAT1, BRF1, C11orf24, C11orf96, C17orf67, C1GALT1C1, C1orf174, C1orf21, C1orf54, C9orf43, CACFD1, CALR, CAMKK2, CAND1, CANX, CARS2, CAT, CBFB, CBL, CCDC134, CCDC50, CD200R1, CD320, CD36, CD47, CD99, CD99L2, CEBPG, CEP112, CEP350, CERS2, CERS6, CETN3, CFI, CGGBP1, CHD4, CHD8, CHMP1A, CHMP4A, CHST7, CKAP4, CLBA1, CLEC2B, CLK2, CLOCK, CMTM6, CNDP2, CNN3, CNTLN, COG4, COLGALT1, COPG1, CORO1C, COTL1, CPPED1, CPSF2, CPT1A, CREB3L2, CRIP2, CRYL1, CSDE1, CSPP1, CSTF2, CXCL2, CYB5B, CYB5R5, CYP2U1, CYREN, DAZAP1, DCP1B, DDX19A, DDX23, DDX24, DERL1, DHCR24, DHX9, DIDO1, DIPK2A, DIXDC1, DLC1, DLG4, DNAJB11, DNM2, DOCK5, DPP9, DPYSL3, DR1, DSTN, DXO, E2F3, EEIG1, EFNA1, EFTUD2, EI24, EIF1, EIF2AK1, EIF2B1, EIF2B3, EIF3A, EIF4B, EIF4G2, ELAC2, ELOVL1, ELP4, EMB, EML1, EMP2, EMSY, ENOSF1, EOLA2, EP300, EP400, EPB41L1, EPM2AIP1, EPN2, ETF1, EWSR1, EXOSC3, F2R, F2RL2, FAM133B, FAM171A1, FAM228B, FAM229B, FANCC, FANCL, FBF1, FJX1, FLT1, FOXK2, FUBP1, FUS, G3BP2, GALK2, GALNT14, GART, GAS2L1, GAS2L3, GATD1, GCN1, GFM1, GINM1, GLIPR2, GLOD4, GLUD1, GLYCTK, GLYR1, GMPS, GOLGA8A, GOLM1, GOLT1B, GPHRA, GRK5, GSK3A, GTF3C5, GVQW3, GXYLT1, GYG1, HAUS3, HAX1, HBS1L, HCFC1, HDLBP, HEATR3, HES4, HLA-F, HNRNPL, HNRNPR, HNRNPU, HOXA5, HOXB5, HPSE, HSBP1L1, HSD11B1L, HSDL2, HSP90B1, HSPA1A, HSPA1B, HSPA5, HTRA3, ICA1L, ID1, ID3, IDH3B, IFT22, IFT80, IGF2BP3, IGFBP2, IGFBP4, IGFBP7, IKBIP, IL17RA, ILF3, INAFM2, ING5, INPP5B, INTS4, INTS6L, IPO7, IQCJ-SCHIP1, IQGAP2, IRAK1, ITGA9, ITGAV, ITGAX, ITPR2, IVNS1ABP, JAK2, JPH1, KANTR, KAT6A, KBTBD2, KCNE3, KHDRBS1, KHSRP, KIAA0825, KIAA1549, KIAA1586, KLHL13, KLHL22, LARP1, LARP7, LBR, LGALS1, LMF2, LMTK2, LONP1, LOXL1, LPCAT1, LRG1, LRPAP1, LRRC20, LRRC58, LRRC8C, LTB4R, LTB4R2, LYRM7, MANF, MAP4, MAPK1, MAPRE2, MARCKSL1, MBD4, MBOAT2, MCM9, MDFI, MDN1, ME3, MED27, MED30, MED31, MED8, MEIS2, METTL17, METTL2B, METTL8, MFAP1, MGA, MIEF1, MKNK1, MMAB, MOB1A, MRM1, MRPS18A, MTHFD2L, MYB, MYDGF, MYL6, MYO5C, NAAA, NAB1, NADSYN1, NCKIPSD, NDRG2, NDUFAF6, NECTIN2, NEFH, NELFE, NET1, NETO2, NEURL1B, NFIC, NFYB, NHSL3, NMNAT1, NMNAT3, NOP9, NOTCH4, NPAT, NSD3, NSL1, NSUN7, NUCB2, NUP107, NUP153, NUP155, NUP205, NUP210, NUP35, NVL, OGFOD1, ORC5, OSGEP, OXSR1, PABPC4, PACSIN2, PACSIN3, PAK2, PALM2AKAP2, PARP1, PDE1A, PDIA3, PDIA6, PDK1, PDLIM1, PDS5A, PDS5B, PGBD1, PHC2, PHF2, PHIP, PHLDB2, PIK3R3, PIKFYVE, PLAGL2, PLCB3, PLCXD1, PLK3, PLSCR1, PLXNC1, PNKD, PNN, POLE, POLR2J3, POM121, PPID, PPIG, PPIL4, PPP1R14A, PPP1R9A, PPP2CA, PPP2R3A, PPP2R3C, PPP2R5E, PPP4R2, PPP4R3A, PRAG1, PRDM4, PRDM5, PRDX4, PRELID2, PREPL, PRKACA, PRPF8, PRPS2, PSEN2, PSENEN, PSMD2, PSPH, PTMS, PXDN, PYCR3, PYGL, PYGO2, QPCTL, RAB27A, RAB31, RAC1, RAE1, RAMP2, RANBP17, RASAL2, RBFA, RBFOX3, RBM12, RBM15, RBM15B, RCBTB2, RCC1L, RCC2, RER1, RHOC, RIC3, RNASE1, RNASEL, RNF10, RNF138, RNF144A, ROR2, RPN1, RPS6KA5, RTTN, RUFY1, RUMY3, S100A11, SAMHD1, SAR1A, SCAMP5, SCARB2, SCD, SCRIB, SDCBP, SDF2L1, SELENOI, SELENOO, SELENOP, SEMA3C, SEMA6B, SENP1, SENP2, SERPINE2, SESTD1, SETD2, SETD7, SF3B2, SF3B3, SFI1, SFMBT1, SGCE, SH3BP5, SH3GLB1, SHE, SIN3A, SIRPA, SIX5, SLC1A4, SLC25A24, SLC25A30, SLC25A40, SLC2A1, SLC2A4RG, SLC33A1, SLC35D1, SLC36A4, SLC4A7, SLC5A3, SLC71A2, SLC7A1, SMAD3, SMAD6, SMAGP, SMARCC1, SMARCD1, SMCHD1, SMNDC1, SMTN, SNAP25, SNRNP70, SNX7, SORBS3, SPARC, SPATS2L, SPCS2, SPEN, SPNS3, SPTSSA, SRGAP2C, SRRM2, SRRT, SRSF11, SSNA1, SSR1, SSX2IP, ST6GALNAC1, STARD7, STAU1, STK11, STK38L, STON2, STRN4, STT3B, SULT1A1, SUZ12, TAF5, TAF6L, TAGAP, TBC1D1, TBC1D15, TBC1D4, TBC1D9, TBC1D9B, TCEAL9, TCERG1, TCIRG1, TCN2, TDP1, TEK, TESK2, TFPI2, TGFBR2, TGM2, THADA, THOC1, THUMPD2, THY1, TIAL1, TIAM1, TIMP1, TIMP3, TINAGL1, TLE1, TLN1, TMEM175, TMEM214, TMEM218, TMEM33, TMEM50B, TMTC4, TOR1A, TPM4, TPR, TRAF4, TRAFD1, TRAM1, TRAPPC10, TRIM47, TRMU, TRRAP, TSPAN18, TSPAN7, TTI2, TTLL1, TTLL5, TUBA1A, TUT1, TXNL1, UBAP2L, UBE2G2, UBE2K, UBE4A, UBXN4, UHRF2, UQCC3, USP13, USP15, USP48, VASH1, VEGFB, VHL, VPS13A, VPS25, VPS35, VWA8, WDR36, WIPF2, XPA, XPO1, XRCC4, XXYLT1, YARS1, ZBTB35, ZC3H18, ZDBF2, ZDHHC7, ZFP36L1, ZFYVE1, ZFYVE27, ZHX2, ZMYM4, ZNF136, ZNF184, ZNF219, ZNF250, ZNF333, ZNF416, ZNF451, ZNF530, ZNF559, ZNF639, ZNF664, ZNF69, ZNF7, ZNF701, ZNF704, ZNF71, ZNF718, ZNF777, ZNF783, ZNF814, ZNF829, ZNF85, ZSCAN12, ZSCAN21
Column: NIHMS2120075-supplement-8.xlsx-module3-gene_id

Genes (635): AARS1, AASDHPPT, ABI3, ACAT1, ACOX2, ACTR1A, ADAT2, ADGRL1, ADIPOR1, ADM, ADRM1, AFG2A, AFG3L2, AGBL5, AGGF1, ALDH2, AMFR, ANKHD1, ANKRD27, ANKRD36, ANKRD36C, ANKRD42, ANXA1, AP1AR, AP2S1, AP3D1, AP3M2, APH1A, API5, AR, ARID2, ARL4D, ARMC1, ARMCX2, ASH2L, ASPH, ASXL1, ATF6, ATG13, ATP2A2, ATXN2L, B3GALT4, B4GALT6, BACE2, BAIAP2, BAZ1B, BBOF1, BCLAF1, BEND6, BICD1, BIRC6, BRAT1, BRF1, C11orf24, C11orf96, C17orf67, C1GALT1C1, C1orf174, C1orf21, C1orf54, C9orf43, CACFD1, CALR, CAMKK2, CAND1, CANX, CARS2, CAST, CAT, CBFB, CBL, CCDC134, CCDC50, CD200R1, CD320, CD36, CD47, CD99, CD99L2, CEBPG, CEP112, CEP350, CERS2, CERS6, CETN3, CFI, CGGBP1, CHD4, CHD8, CHMP1A, CHMP4A, CHST7, CKAP4, CLBA1, CLEC2B, CLK2, CLOCK, CMTM6, CNDP2, CNN3, CNTLN, COG4, COLGALT1, COPG1, CORO1C, COTL1, CPPED1, CPSF2, CPT1A, CREB3L2, CRIP2, CRYL1, CSDE1, CSPP1, CSTF2, CXCL2, CYB5B, CYB5R5, CYP2U1, CYREN, DAZAP1, DCP1B, DDX19A, DDX23, DDX24, DERL1, DHCR24, DHX9, DIDO1, DIPK2A, DIXDC1, DLC1, DLG4, DNAJB11, DNM2, DOCK5, DPP9, DPYSL3, DR1, DSTN, DXO, E2F3, EEIG1, EFNA1, EFTUD2, EI24, EIF1, EIF2AK1, EIF2B1, EIF2B3, EIF3A, EIF4B, EIF4G2, ELAC2, ELOVL1, ELP4, EMB, EML1, EMP2, EMSY, ENOSF1, EOLA2, EP300, EP400, EPB41L1, EPM2AIP1, EPN2, ETF1, EWSR1, EXOSC3, F2R, F2RL2, FAM133B, FAM171A1, FAM228B, FAM229B, FANCC, FANCL, FBF1, FJX1, FLT1, FOXK2, FUBP1, FUS, G3BP2, GALK2, GALNT14, GART, GAS2L1, GAS2L3, GATD1, GCN1, GFM1, GINM1, GLIPR2, GLOD4, GLUD1, GLYCTK, GLYR1, GMPS, GOLGA8A, GOLM1, GOLT1B, GPHRA, GRK5, GSK3A, GTF3C5, GVQW3, GXYLT1, GYG1, HAUS3, HAX1, HBS1L, HCFC1, HDLBP, HEATR3, HES4, HLA-F, HNRNPL, HNRNPR, HNRNPU, HOXA5, HOXB5, HPSE, HSBP1L1, HSD11B1L, HSDL2, HSP90B1, HSPA1A, HSPA1B, HSPA5, HTRA3, ICA1L, ID1, ID3, IDH3B, IFT22, IFT80, IGF2BP3, IGFBP2, IGFBP4, IGFBP7, IKBIP, IL17RA, ILF3, INAFM2, ING5, INPP5B, INTS4, INTS6L, IPO7, IQCJ-SCHIP1, IQGAP2, IRAK1, ITGA9, ITGAV, ITGAX, ITPR2, IVNS1ABP, JAK2, JPH1, KANTR, KAT6A, KBTBD2, KCNE3, KHDRBS1, KHSRP, KIAA0825, KIAA1549, KIAA1586, KLHL13, KLHL22, LARP1, LARP7, LBR, LGALS1, LMF2, LMTK2, LONP1, LOXL1, LPCAT1, LRG1, LRPAP1, LRRC20, LRRC58, LRRC8C, LTB4R, LTB4R2, LYRM7, MANF, MAP4, MAPK1, MAPRE2, MARCKSL1, MBD4, MBOAT2, MCM9, MDFI, MDN1, ME3, MED27, MED30, MED31, MED8, MEIS2, METTL17, METTL2B, METTL8, MFAP1, MGA, MIEF1, MKNK1, MMAB, MOB1A, MRM1, MRPS18A, MTHFD2L, MYB, MYDGF, MYL6, MYO5C, NAAA, NAB1, NADSYN1, NCKIPSD, NDRG2, NDUFAF6, NECTIN2, NEFH, NELFE, NET1, NETO2, NEURL1B, NFIC, NFYB, NHSL3, NMNAT1, NMNAT3, NOP9, NOTCH4, NPAT, NSD3, NSL1, NSUN7, NUCB2, NUP107, NUP153, NUP155, NUP205, NUP210, NUP35, NVL, OGFOD1, ORC5, OSGEP, OXSR1, PABPC4, PACSIN2, PACSIN3, PAK2, PALM2AKAP2, PARP1, PDE1A, PDIA3, PDIA6, PDK1, PDLIM1, PDS5A, PDS5B, PGBD1, PHC2, PHF2, PHIP, PHLDB2, PIK3R3, PIKFYVE, PLAGL2, PLCB3, PLCXD1, PLK3, PLSCR1, PLXNC1, PNKD, PNN, POLE, POLR2J3, POM121, PPID, PPIG, PPIL4, PPP1R14A, PPP1R9A, PPP2CA, PPP2R3A, PPP2R3C, PPP2R5E, PPP4R2, PPP4R3A, PRAG1, PRDM4, PRDM5, PRDX4, PRELID2, PREPL, PRKACA, PRPF8, PRPS2, PSEN2, PSENEN, PSMD2, PSPH, PTMS, PXDN, PYCR3, PYGL, PYGO2, QPCTL, RAB27A, RAB31, RAC1, RAE1, RAMP2, RANBP17, RASAL2, RBFA, RBFOX3, RBM12, RBM15, RBM15B, RCBTB2, RCC1L, RCC2, RER1, RHOC, RIC3, RNASE1, RNASEL, RNF10, RNF138, RNF144A, ROR2, RPN1, RPS6KA5, RTTN, RUFY1, RUMY3, S100A11, SAMHD1, SAR1A, SCAMP5, SCARB2, SCD, SCRIB, SDCBP, SDF2L1, SELENOI, SELENOO, SELENOP, SEMA3C, SEMA6B, SENP1, SENP2, SERPINE2, SESTD1, SETD2, SETD7, SF3B2, SF3B3, SFI1, SFMBT1, SGCE, SH3BP5, SH3GLB1, SHE, SIN3A, SIRPA, SIX5, SLC1A4, SLC25A24, SLC25A30, SLC25A40, SLC2A1, SLC2A4RG, SLC33A1, SLC35D1, SLC36A4, SLC4A7, SLC5A3, SLC71A2, SLC7A1, SMAD3, SMAD6, SMAGP, SMARCC1, SMARCD1, SMCHD1, SMNDC1, SMTN, SNAP25, SNRNP70, SNX7, SORBS3, SPARC, SPATS2L, SPCS2, SPEN, SPNS3, SPTSSA, SRGAP2C, SRRM2, SRRT, SRSF11, SSNA1, SSR1, SSX2IP, ST6GALNAC1, STARD7, STAU1, STK11, STK38L, STON2, STRN4, STT3B, SULT1A1, SUZ12, TAF5, TAF6L, TAGAP, TBC1D1, TBC1D15, TBC1D4, TBC1D9, TBC1D9B, TCEAL9, TCERG1, TCIRG1, TCN2, TDP1, TEK, TESK2, TFPI2, TGFBR2, TGM2, THADA, THOC1, THUMPD2, THY1, TIAL1, TIAM1, TIMP1, TIMP3, TINAGL1, TLE1, TLN1, TMEM175, TMEM214, TMEM218, TMEM33, TMEM50B, TMTC4, TOR1A, TPM4, TPR, TRAF4, TRAFD1, TRAM1, TRAPPC10, TRIM47, TRMU, TRRAP, TSPAN18, TSPAN7, TTI2, TTLL1, TTLL5, TUBA1A, TUT1, TXNL1, UBAP2L, UBE2G2, UBE2K, UBE4A, UBXN4, UHRF2, UQCC3, USP13, USP15, USP48, VASH1, VEGFB, VHL, VPS13A, VPS25, VPS35, VWA8, WDR36, WIPF2, XPA, XPO1, XRCC4, XXYLT1, YARS1, ZBTB35, ZC3H18, ZDBF2, ZDHHC7, ZFP36L1, ZFYVE1, ZFYVE27, ZHX2, ZMYM4, ZNF136, ZNF184, ZNF219, ZNF250, ZNF333, ZNF416, ZNF451, ZNF530, ZNF559, ZNF639, ZNF664, ZNF69, ZNF7, ZNF701, ZNF704, ZNF71, ZNF718, ZNF777, ZNF783, ZNF814, ZNF829, ZNF85, ZSCAN12, ZSCAN21
Column: NIHMS2120075-supplement-8.xlsx-module3-gene_short_name

Genes (533): ABHD14A, ABHD14B, ABRACL, ACAD10, ACE, ACER2, ACTG1, ACTMAP, ACY1, ADAM8, ADGRG1, AIF1, AK7, AKR1A1, ANP32B, ANXA4, APBB1, APEX1, APOLD1, APRT, ARFGEF3, ARHGAP4, ARHGDIB, ARL10, ARPC1B, ARPC2, ARPC3, ATP5F1A, ATP5F1E, ATP5MC2, ATP5ME, ATXN7L3B, AVP, B2M, BCAR3, BCL9, BEX1, BEX2, BIN1, BRK1, BST2, BTF3, C10orf143, C11orf21, C19orf38, C1QTNF4, C6orf89, CALHM6, CALML4, CAMK1D, CAPN12, CARD19, CASKIN1, CASP4, CBARP, CCDC149, CCDC157, CCND2, CCNDBP1, CCNI, CD200, CD300A, CD34, CD37, CD52, CD74, CDA, CDC42EP5, CDCA7, CERCAM, CFAP210, CFAP36, CFAP47, CFAP96, CFP, CHCHD10, CISD3, CLDN15, CLEC20A, CLEC9A, CLIC1, CLIP3, CMSS1, CNTNAP1, COMMD6, COMT, COQ8B, CORO1A, COX4I1, COX7A2L, COX7C, CPNE2, CPNE3, CREBRF, CSF3R, CST3, CSTB, CTC1, CTSF, CTSW, CYB561, CYBA, CYTIP, CYTL1, DAZAP2, DBN1, DDAH2, DENND2D, DHX58, DIPK1B, DNAAF1, DNAI2, DNAJC4, DNMT3A, DRC11, DSC2, E2F5, EBPL, EEF1A1, EEF1G, EEF2, EFNA4, EGFL7, EGLN3, EHD2, EIF3D, EIF3E, EIF3F, EIF3G, EIF3H, EIF3K, EIF3M, EPB41L3, EPPK1, ESF1, EVA1B, F12, F2RL1, FAU, FERMT3, FHL2, FKBP1A, FMNL1, FOXJ1, FTH1, FTL, FUT6, FXYD5, FXYD6, GABARAP, GABARAPL1, GABRA3, GCHFR, GDPGP1, GIMAP2, GLIPR1, GLRX, GMFG, GNAI2, GOLGA8B, GPER1, GPR146, GPR18, GPSM3, GRINA, GSN, GSPT2, GUCY2D, H2BC12, HCK, HINT1, HLA-A, HLA-B, HLA-C, HLA-DMA, HLA-DMB, HLA-DOA, HLA-DPA1, HLA-DPB1, HLA-DQA1, HLA-DQB1, HLA-DRA, HLA-DRB1, HLA-DRB5, HNRNPA1, HOPX, HSD17B11, HSF5, HSP90AB1, HSPB1, ICA1, ICAM3, IFI16, IFI30, IFIT5, IFITM2, IFITM3, IL18, IL1B, IL1RN, IL7, IMPDH2, INPP5F, IRAG1, ITGA7, JAML, KBTBD3, KCTD19, KDELR1, KLHDC7B, KRABD4, KRT18, KRTCAP2, KRTCAP3, LAIR1, LAMTOR5, LAPTM4B, LAPTM5, LCT, LDOC1, LETMD1, LGALS8, LIAT1, LIMD2, LPAR2, LRP5, LRRC25, LSP1, LTB, LTC4S, LXN, LY6E, LYL1, LYSMD3, MACC1, MAGED2, MALL, MARCHF9, MARK4, MAST1, MB21D2, MDH1B, MDK, MEGF11, METAP1D, MFSD1, MICOS13, MMP28, MOCS1, MORF4L1, MPG, MROH6, MRPL32, MSRB1, MYL12A, MYL12B, MYO1G, MYOZ3, NACA, NAP1L1, NBDY, NDRG4, NEURL1, NFE2, NHERF1, NHLRC4, NICOL1, NIPAL1, NME3, NOP53, NPDC1, NPM1, NPM2, NRG4, NUDT14, NUDT17, OCIAD2, OCLN, OR10H1, OST4, OXA1L, PABPC1, PADI4, PAIP2, PANK3, PAQR6, PCBD1, PDE6G, PDLIM2, PFDN5, PGAP4, PIGV, PIK3IP1, PIM1, PIM2, PITPNM1, PKIB, PLAAT4, PLAC8, PLCB4, PLD3, PLD4, PLEKHA7, PLEKHF1, PLEKHG2, PLEKHG4B, PLOD2, PPM1N, PPP6R1, PRDM16, PRDX1, PRKACB, PROCR, PRR3, PSMB8, PSME1, PTGIR, PTGS1, PTTG1IP, PYCARD, RAB11B, RAB27B, RAC2, RACK1, RAPGEF4, RASSF5, RBPMS, RCN1, REPIN1, RGL4, RGS10, RGS19, RHOD, RHOF, RNASE6, RNASEK, RNASET2, ROMO1, RPL10, RPL10A, RPL11, RPL12, RPL13, RPL14, RPL15, RPL17, RPL18, RPL18A, RPL19, RPL21, RPL22, RPL23, RPL23A, RPL24, RPL26, RPL27, RPL28, RPL29, RPL3, RPL30, RPL31, RPL32, RPL34, RPL35, RPL35A, RPL36, RPL36A, RPL36AL, RPL37, RPL37A, RPL38, RPL39, RPL4, RPL41, RPL5, RPL6, RPL7A, RPL8, RPL9, RPLP0, RPLP1, RPLP2, RPS11, RPS12, RPS13, RPS14, RPS15, RPS15A, RPS16, RPS17, RPS18, RPS19, RPS2, RPS20, RPS21, RPS23, RPS24, RPS25, RPS27, RPS27A, RPS28, RPS3, RPS3A, RPS4X, RPS4Y1, RPS5, RPS6, RPS6KA4, RPS7, RPS8, RPS9, RPSA, RSL1D1, RTL8B, S100Z, SAMD13, SAMD14, SAXO4, SCAMP2, SCML4, SCT, SEL1L3, SELL, SELP, SEPTIN6, SERP1, SERPINB1, SERPINI1, SH3BGRL3, SH3GL3, SIGLEC10, SKAP1, SLC16A10, SLC1A3, SLC25A3, SLC25A6, SLC33A2, SLC35D2, SLC43A2, SLC8A3, SLC9A3, SLC9B1, SMARCA1, SMIM24, SMIM26, SMIM3, SNAP23, SNRPD2, SNX10, SNX20, SOCS2, SPEG, SPI1, SPINK2, SPINT1, SPINT2, SPOCK2, SRGN, SRPRA, SSBP3, SSR2, ST6GALNAC5, STAM2, STARD10, STX17, SUSD3, SVOPL, SYCE1L, SYF2, SYPL1, TAP1, TBC1D2, TBC1D30, TCEAL1, TCEAL3, TGFB1, TGFBI, THEMIS2, TIPARP, TKT, TLR1, TMA7, TMEM123, TMEM150A, TMEM205, TMEM235, TNFRSF14, TNIP1, TOMM20, TOMM7, TPT1, TRAF3IP2, TRAPPC6A, TRH, TRIM71, TRMT13, TSPAN31, TTYH2, TXLNB, UBE2G1, UBE2L6, UBE2V1, UBL5, UBXN1, UFC1, UQCRB, UQCRC2, UQCRH, USP5, VAMP5, VAMP8, WDFY3, WDR74, WDR83OS, XBP1, YBX3, ZBTB21, ZDHHC13, ZFP36L2, ZNF200, ZNF267, ZNF385C, ZNF467, ZNF500, ZNF655, ZNF658, ZNF677, ZNF706, ZNF711, ZNF772, ZNHIT6, ZNRF1, ZYX
Column: NIHMS2120075-supplement-8.xlsx-module4-gene_id

Genes (534): ABHD14A, ABHD14B, ABRACL, ACAD10, ACE, ACER2, ACTG1, ACTMAP, ACY1, ADAM8, ADGRG1, AIF1, AK7, AKR1A1, ANP32B, ANXA4, APBB1, APEX1, APOLD1, APRT, ARFGEF3, ARHGAP4, ARHGDIB, ARL10, ARPC1B, ARPC2, ARPC3, ATP5F1A, ATP5F1E, ATP5MC2, ATP5ME, ATXN7L3B, AVP, B2M, BCAR3, BCL9, BEX1, BEX2, BIN1, BRK1, BST2, BTF3, C10orf143, C11orf21, C19orf38, C1QTNF4, C6orf89, CALHM6, CALML4, CAMK1D, CAPN12, CARD19, CASKIN1, CASP4, CBARP, CCDC149, CCDC157, CCND2, CCNDBP1, CCNI, CD200, CD300A, CD34, CD37, CD52, CD74, CDA, CDC42EP5, CDCA7, CERCAM, CFAP210, CFAP36, CFAP47, CFAP96, CFP, CHCHD10, CISD3, CLDN15, CLEC20A, CLEC9A, CLIC1, CLIP3, CMSS1, CNTNAP1, COMMD6, COMT, COQ8B, CORO1A, COX4I1, COX7A2L, COX7C, CPNE2, CPNE3, CREBRF, CSF3R, CST3, CSTB, CTC1, CTSF, CTSW, CYB561, CYBA, CYTIP, CYTL1, DAZAP2, DBN1, DDAH2, DENND2D, DHX58, DIPK1B, DNAAF1, DNAI2, DNAJC4, DNMT3A, DRC11, DSC2, E2F5, EBPL, EEF1A1, EEF1G, EEF2, EFNA4, EGFL7, EGLN3, EHD2, EIF3D, EIF3E, EIF3F, EIF3G, EIF3H, EIF3K, EIF3M, EPB41L3, EPPK1, ESF1, EVA1B, F12, F2RL1, FAU, FERMT3, FHL2, FKBP1A, FMNL1, FOXJ1, FTH1, FTL, FUT6, FXYD5, FXYD6, GABARAP, GABARAPL1, GABRA3, GCHFR, GDPGP1, GIMAP2, GLIPR1, GLRX, GMFG, GNAI2, GOLGA8B, GPER1, GPR146, GPR18, GPSM3, GRINA, GSN, GSPT2, GUCY2D, H2BC12, HCK, HINT1, HLA-A, HLA-B, HLA-C, HLA-DMA, HLA-DMB, HLA-DOA, HLA-DPA1, HLA-DPB1, HLA-DQA1, HLA-DQB1, HLA-DRA, HLA-DRB1, HLA-DRB5, HNRNPA1, HOPX, HSD17B11, HSF5, HSP90AB1, HSPB1, ICA1, ICAM3, IFI16, IFI30, IFIT5, IFITM2, IFITM3, IL18, IL1B, IL1RN, IL7, IMPDH2, INPP5F, IRAG1, ITGA7, JAML, KBTBD3, KCTD19, KDELR1, KLHDC7B, KRABD4, KRT18, KRTCAP2, KRTCAP3, LAIR1, LAMTOR5, LAPTM4B, LAPTM5, LCT, LDOC1, LETMD1, LGALS8, LIAT1, LIMD2, LPAR2, LRP5, LRRC25, LSP1, LTB, LTC4S, LXN, LY6E, LYL1, LYSMD3, MACC1, MAGED2, MALL, MARCHF9, MARK4, MAST1, MB21D2, MDH1B, MDK, MEGF11, METAP1D, MFSD1, MICOS13, MMP28, MOCS1, MORF4L1, MPG, MROH6, MRPL32, MSRB1, MYL12A, MYL12B, MYO1G, MYOZ3, NACA, NAP1L1, NBDY, NDRG4, NEURL1, NFE2, NHERF1, NHLRC4, NICOL1, NIPAL1, NME3, NOP53, NPDC1, NPM1, NPM2, NRG4, NUDT14, NUDT17, OCIAD2, OCLN, OR10H1, OST4, OXA1L, PABPC1, PADI4, PAIP2, PANK3, PAQR6, PCBD1, PDE6G, PDLIM2, PFDN5, PGAP4, PIGV, PIK3IP1, PIM1, PIM2, PITPNM1, PKIB, PLAAT4, PLAC8, PLCB4, PLD3, PLD4, PLEKHA7, PLEKHF1, PLEKHG2, PLEKHG4B, PLOD2, PPM1N, PPP6R1, PRDM16, PRDX1, PRKACB, PROCR, PRR3, PSMB8, PSME1, PTGIR, PTGS1, PTTG1IP, PYCARD, RAB11B, RAB27B, RAC2, RACK1, RAPGEF4, RASSF5, RBPMS, RCN1, REPIN1, RGL4, RGS10, RGS19, RHOD, RHOF, RNASE6, RNASEK, RNASET2, ROMO1, RPL10, RPL10A, RPL11, RPL12, RPL13, RPL14, RPL15, RPL17, RPL18, RPL18A, RPL19, RPL21, RPL22, RPL23, RPL23A, RPL24, RPL26, RPL27, RPL28, RPL29, RPL3, RPL30, RPL31, RPL32, RPL34, RPL35, RPL35A, RPL36, RPL36A, RPL36AL, RPL37, RPL37A, RPL38, RPL39, RPL4, RPL41, RPL5, RPL6, RPL7A, RPL8, RPL9, RPLP0, RPLP1, RPLP2, RPS11, RPS12, RPS13, RPS14, RPS15, RPS15A, RPS16, RPS17, RPS18, RPS19, RPS2, RPS20, RPS21, RPS23, RPS24, RPS25, RPS27, RPS27A, RPS28, RPS3, RPS3A, RPS4X, RPS4Y1, RPS5, RPS6, RPS6KA4, RPS7, RPS8, RPS9, RPSA, RSL1D1, RTL8B, S100Z, SAMD13, SAMD14, SAXO4, SCAMP2, SCML4, SCT, SEL1L3, SELL, SELP, SEPTIN6, SERP1, SERPINB1, SERPINI1, SH3BGRL3, SH3GL3, SIGLEC10, SKAP1, SLC16A10, SLC1A3, SLC25A3, SLC25A6, SLC33A2, SLC35D2, SLC43A2, SLC8A3, SLC9A3, SLC9B1, SMARCA1, SMIM24, SMIM26, SMIM3, SNAP23, SNRPD2, SNX10, SNX20, SOCS2, SPEG, SPI1, SPINK2, SPINT1, SPINT2, SPOCK2, SRGN, SRPRA, SSBP3, SSR2, ST6GALNAC5, STAM2, STARD10, STX17, SUSD3, SVOPL, SYCE1L, SYF2, SYPL1, TAP1, TBC1D2, TBC1D30, TCEAL1, TCEAL3, TGFB1, TGFBI, THEMIS2, TIPARP, TKT, TLR1, TMA7, TMC6, TMEM123, TMEM150A, TMEM205, TMEM235, TNFRSF14, TNIP1, TOMM20, TOMM7, TPT1, TRAF3IP2, TRAPPC6A, TRH, TRIM71, TRMT13, TSPAN31, TTYH2, TXLNB, UBE2G1, UBE2L6, UBE2V1, UBL5, UBXN1, UFC1, UQCRB, UQCRC2, UQCRH, USP5, VAMP5, VAMP8, WDFY3, WDR74, WDR83OS, XBP1, YBX3, ZBTB21, ZDHHC13, ZFP36L2, ZNF200, ZNF267, ZNF385C, ZNF467, ZNF500, ZNF655, ZNF658, ZNF677, ZNF706, ZNF711, ZNF772, ZNHIT6, ZNRF1, ZYX
Column: NIHMS2120075-supplement-8.xlsx-module4-gene_short_name

Paper: PMC12587490 (part 2 of 3)
